Paper: PMC8474438
Source: Rummagene, which extracts columns of genes from supplementary tables. Genes are given as human symbols even where the study used another organism, and not in the table's order.

Column: main.nxml--Pancreatic_-_Neuroendocrine
Caption: present in the top 20 frequently mutated genes of any of the compared cancers (**Table 1**)  Top 20 frequently mutated genes in neuroendocrine and upper GI cancersGeneTP53TTNMUC16SYNE1LRP1BCSMD3FLGARID1ACSMD1PCLODNAH5FAT4OBSCNRYR2HMCN1KMT2DFAT3SPTA1ZFHX4USH2A
Genes (20): EFTUD2, DST, DAXX, ATRX, UGGT1, MUC16, DNAH5, PTEN, SLC12A8, TRDN, RYR2, TTN, SETD2, GBP2, MEN1, A2M, FREM3, URB1, DYNC1I1, KMT2C

Column: main.nxml--Lung_-_Small-Cell
Genes (20): CPD, FOXA1, METTL24, ZNF208, HMCN1, SHANK1, KMO, OBSCN, SPOP, MUC16, ZNFX1, DNAH3, DYNC1H1, TTN, ZNF729, ZNF626, TP53, RB1, TMC8, FSIP2

Column: main.nxml--Lung_-_Adenocarcinoma
Genes (20): MUC17, CSMD3, MUC16, FAM135B, ZFHX4, USH2A, CSMD1, PCDH15, EYS, SYNE1, TMEM132D, COL11A1, LRP1B, ANKRD30B, NAV3, RYR2, FSIP2, TTN, RB1, TP53

Column: main.nxml--Unnamed_6
Genes (19): PKHD1, FAM135B, TP53, TTN, COL11A1, SPTA1, NAV3, KMT2D, RYR2, DNAH11, MUC16, SI, FLG, RYR3, PKHD1L1, ZFHX4, SYNE1, LRP1B, USH2A

Column: main.nxml--Unnamed_8
Genes (20): TP53, KRAS, MUC16, PCLO, ZNF536, SPTA1, COL11A1, CSMD1, NAV3, MUC17, FLG, LRP1B, ZFHX4, USH2A, PCDH15, RYR2, XIRP2, TTN, KMT2C, FAT3

Column: main.nxml--Unnamed_10
Genes (20): ZFHX4, TP53, SPTA1, LRP1B, PCLO, CSMD3, SYNE1, FAT3, CSMD1, DNAH5, TTN, FLG, ARID1A, HMCN1, OBSCN, MUC16, RYR2, KMT2D, USH2A, FAT4
